Paper: PMC7393921
Gene lists read by software from the paper's tables and supplementary files (Rummagene). Names were converted to human gene symbols, whatever the organism studied; row order is not kept.

Column: 13287_2020_1830_MOESM2_ESM.doc-0-Gene
Caption: enhancing the osteogenic potential of hBMSCs, we selected previously studied factors secreted by SHED [**2**]  Additional file 2: Supplemental Data 2. Identification of key factors using RT-qPCR. Table 2. Primer sequences used in reverse transcription quantitative PCR (RT-qPCR)
Genes (8): CCL2 DLL1 FGF9 GAPDH HGF IGF2 KITLG TIMP2
